Paper: PMC12166738
Gene lists read by software from the paper's tables and supplementary files (Rummagene). Names were converted to human gene symbols, whatever the organism studied; row order is not kept.

Column: main.nxml-Table_3-Overlap_Genes; mmc3.xlsx-Sheet1-OverlapGenes
Genes (39): ADIPOR2, AFAP1, ARL8B, ARSK, C1orf21, CACNB2, CDCA7L, CDYL2, CFAP70, CNTN1, COG5, CSTF1, CTNNA2, DCAF12, DDX10, DLG5, EHHADH, EML4, EML6, HTN3, ICA1, KMT2C, L3MBTL4, LDHB, LEPR, MAU2, NKAIN2, NOL10, PATJ, RAPGEF5, RYR3, SCFD1, SMG1, TMEM38B, TMEM87B, TRMT2B, TSPAN7, TYW1, VPS13B

Column: mmc2.xlsx-Sheet1-OverlapGenes
Genes (417): ABCA1, ABCB11, ABCC1, ABCD1, ABI1, ACOT7, ACSL3, ADA2, ADGRB3, ADGRL2, ADGRV1, ADIPOR2, AFAP1, AK5, AK9, ALK, AMIGO1, ANKRD36, AP3B1, APBB2, ARHGAP24, ARHGEF3, ARL17B, ARL8B, ARSK, ASCC3, ASTN2, ASXL2, ATG13, ATP10A, AXDND1, B3GAT2, BAIAP2L1, BANK1, BCAS3, BCL2L14, BEST3, BICRAL, BPIFB1, BTNL3, C1orf21, C2CD2, C9, CA10, CA5A, CACNA2D1, CACNB2, CADM1, CADPS, CADPS2, CALN1, CAMK1D, CAMK2D, CAPN8, CBFA2T2, CCDC112, CCDC25, CCDC30, CCDC85A, CCNG1, CCSER1, CCSER2, CDCA7L, CDH11, CDH18, CDHR1, CDK14, CDYL2, CEACAM3, CELF2, CEP112, CEP350, CFAP70, CHRM3, CHRNA7, CHSY3, CKAP5, CLUL1, CMTM8, CNOT4, CNTN1, CNTN4, CNTN5, CNTNAP4, COA1, COA8, COG5, COL22A1, COL4A2, COL6A5, CPHXL, CPVL, CREM, CRHR2, CRPPA, CSE1L, CSMD1, CSNK2A2IP, CSTF1, CTNNA2, CTNND2, CTSB, CTSE, CTTNBP2NL, CXCL13, CYP20A1, CYP4A22, DAB1, DAP, DCAF12, DCAF4L1, DDAH1, DDX10, DEFB124, DENND1B, DLG5, DMD, DNAJC15, DOCK4, DOCK9, DROSHA, DYNC1I1, EEPD1, EFHC2, EFR3B, EGFR, EHHADH, EIF3H, EML4, EML6, ENAH, ENTHD1, EVI5, EYS, FARS2, FBXO10, FBXW10, FCN3, FGFR2, FHIP1A, FHIT, FNDC7, FOXO1, FOXP2, FRRS1L, FRZB, FUT9, G3BP2, GAS7, GASK1B, GFRA1, GGACT, GHRH, GLS, GNB5, GNG4, GPBP1, GPC5, GPC6, GPR137C, GREB1L, GRID2, GTF2IRD2B, HAT1, HBS1L, HCK, HDAC9, HMBOX1, HMCN1, HSPA12A, HTN3, ICA1, IFT122, IKZF2, IL15, IMMP2L, INTS4, IQCH, IQCM, IQGAP2, IQSEC1, IRF2, ITGB5, ITPR1, JMJD1C, KANK1, KCNH1, KCNH8, KCNJ12, KDELR1, KEAP1, KHDRBS2, KLF12, KLHL15, KMT2C, KPNA7, KPTN, KRT3, KRTAP13-1, L3MBTL4, LAMA2, LCOR, LDB2, LDHB, LDLRAP1, LEKR1, LEPR, LGR5, LHFPL3, LIN9, LINGO2, LPP, LRBA, LRGUK, LRMDA, LRP6, LRRC40, LRRC4C, LRRK1, MACROD1, MACROD2, MACROH2A1, MAP2, MAP4, MAU2, MCCC1, MDH1, MEGF10, MPDZ, MRPL4, MTHFD1, MYH14, NAA15, NAGK, NALF1, NARS2, NAV3, NBPF12, NBPF6, NEBL, NFIB, NGRN, NKAIN2, NKAIN3, NME5, NMNAT2, NOL10, NOVA1, NPAS3, NPIPB8, NR3C2, NR6A1, NRXN3, NTM, OPRM1, OR13F1, OR3A2, OR5B3, ORC4, OSBPL8, OSBPL9, PARD3, PATJ, PCDH11X, PCDH15, PCYT1A, PDE4D, PDE8A, PDS5B, PDZD8, PDZRN4, PHF2, PID1, PIK3CA, PKIG, PKP4, PLEKHS1, POLR1C, PPFIA2, PPIAL4E, PPIL6, PPM1E, PRDM11, PRKAG2, PRKAR1A, PRKCA, PRKG1, PRRC1, PRTFDC1, PSD3, PSMD14, PTBP3, PTPN4, PTPRD, PTPRG, PXDNL, QKI, R3HCC1L, RAB38, RAB6A, RABGEF1, RAI14, RALGPS1, RAP1GAP, RAPGEF5, RBKS, RCOR1, REPS2, RGS7, RNF212, ROR1, RPGRIP1L, RTN1, RYR3, SAE1, SAMTOR, SCFD1, SCN9A, SEPTIN14, SHISA6, SHROOM3, SLC12A1, SLC12A6, SLC25A16, SLC25A2, SLC26A7, SLC27A1, SLC35G4, SLC39A14, SLC4A4, SLC9A9, SLMAP, SMAD2, SMAD9, SMAP1, SMC1A, SMG1, SMPD4, SNTG1, SNX29, SOX6, SPAG16, SPATA17, SPDYA, SPDYE9, SPECC1, SPP2, SRPK1, SRPK2, SSBP2, SSH2, ST6GALNAC1, STIM2, STK35, STRN3, STX8, SYNPO2, SYT1, TACO1, TACR3, TBC1D32, TEKT5, TENT5D, TFDP2, THSD7B, TMC1, TMEM132D, TMEM232, TMEM247, TMEM38B, TMEM47, TMEM87B, TOMM5, TOX3, TP53TG3D, TPH1, TPK1, TRDN, TRMT2B, TSKS, TSPAN7, TSPAN9, TTC27, TXLNA, TYW1, UBE2D2, UBTD2, UBXN7, UNC13C, UNC5C, USP12, USP48, VDAC1, VGLL4, VIPR2, VKORC1L1, VPS13B, WDR64, WFDC1, WWOX, XKR4, ZBTB7C, ZBTB9, ZC3H12C, ZCWPW2, ZNF385D, ZNF439, ZNF462, ZNF486, ZNF491, ZNF521, ZNF584, ZNF676, ZNF679, ZNF875, ZNF92, ZNF98

Column: mmc2.xlsx-Sheet1-NearestNonOverlapGene
Genes (699): AACS, ABCA1, ABCC6, ABI2, ABRA, ACOT12, ACSL3, ACTR2, ACTR3B, ACTRT1, ACVR1B, ACVR2A, ADAMTS2, ADAMTS20, ADGRA3, ADGRD1, ADH6, ADRA1A, ADRA2C, AKAP10, ALCAM, ALDH3B2, ALG10, ALMS1, ALPL, AMMECR1L, ANAPC4, ANGPT1, ANK2, ANKFY1, ANKRD26, ANKRD30A, ANKRD33B, ANTXRL, ANXA5, ANXA7, AP2A1, APOB, APOBR, APOH, ARAP2, ARB2A, ARHGAP10, ARHGAP12, ARHGAP18, ARHGAP8, ARL1, ARL13A, ARSJ, ASB16, ATAD3C, ATE1, ATOH1, ATP6V1E2, ATPSCKMT, AURKA, AVEN, AZI2, BAG5, BANK1, BBS10, BCAP31, BHLHE40, BLVRA, BMP2, BRI3, BRI3BP, BRSK2, BTNL8, BZW1, C11orf58, C1D, C3orf38, C5orf22, C5orf52, C5orf63, CACYBP, CALCRL, CAMK4, CAPN2, CARD18, CASP7, CASS4, CATSPERD, CBLL2, CBLN1, CCAR1, CCDC192, CCDC74A, CCDC85A, CCM2L, CCN1, CD109, CD164, CDC25A, CDCA7L, CDH11, CDH19, CDH6, CDH7, CDH8, CDK5RAP1, CDKAL1, CEACAM6, CENPW, CFAP126, CFAP300, CFAP418, CFAP52, CFAP92, CHMP6, CHN2, CHRM3, CHSY1, CIB1, CIBAR1, CKAP2, CLDN4, CLINT1, CMC1, CMTM7, CNBD1, CNGA2, CNGB1, CNOT6L, CNTN1, CNTN4, CNTN5, COBL, COL6A6, COX7A2L, CPXCR1, CRB1, CRHBP, CRLF2, CRNN, CSAG2, CTNNA2, CTSC, CTXN2, CUL2, CXCL12, CXCL13, CXXC5, CXorf58, CYB561D1, CYRIA, DAAM1, DAB2, DACH2, DAP, DCAF7, DCBLD2, DCK, DDX18, DIAPH2, DIPK2A, DLGAP1, DMP1, DNAH11, DNAH9, DNAJC10, DNER, DOCK8, DPYSL2, DRC11, DTWD1, DUSP1, DUSP6, DUXB, DYNLT2B, ECHDC3, EDEM1, EEF2K, EEIG2, EFCAB5, EFCAB9, EIF3C, EIF5A2, ELOA, EMP2, EMX2, ENKUR, ENPP2, EOMES, EPB41L4B, EPB41L5, EPHA3, ESCO2, ETF1, EXOSC2, EXPH5, F2RL1, FABP12, FABP4, FAHD2B, FAM135B, FAM20C, FAM216B, FAM25C, FAM25G, FAM3C, FAM47B, FAM90A1, FAT3, FBN2, FBXL7, FBXO10, FBXO27, FDFT1, FER1L6, FERRY3, FGD2, FGFRL1, FH, FIG4, FIP1L1, FKBP1C, FLNB, FLRT3, FMO1, FMO3, FMO4, FNDC9, FRG1, FRMD3, FTHL17, FTO, FUCA1, FUNDC1, FUS, G2E3, G6PC2, GABRA2, GABRB2, GALNT11, GALNT17, GARS1, GATB, GBE1, GC, GCSAML, GDPD1, GEMIN8, GHITM, GJA1, GK5, GLDN, GMDS, GOLGA6L10, GOLGA8B, GOLGA8K, GPAM, GPATCH2, GPR15LG, GPR22, GPRC5B, GRAP2, GRB14, GREM2, GRIA1, GRIK2, GRIN2D, GRIN3A, GRM7, GRM8, GRPEL1, GTF2H5, GTSF1, GUCY2C, GUSB, GYS2, H1-7, H2BC15, H4C11, HACD1, HACD4, HARBI1, HBZ, HES2, HES7, HHAT, HIP1, HMCN2, HNF4G, HTN1, HTR7, ICAM1, IFI30, IFNGR1, IFTAP, IL20RB, IL33, INHBA, INPP4B, INPP5K, IPCEF1, JPH1, KANK4, KAT6B, KCNC3, KCNE4, KCNG4, KCNMA1, KCNN3, KCNS3, KCNU1, KCTD14, KCTD5, KCTD7, KDM2B, KDM4C, KIF13B, KIF3C, KIF7, KL, KLF8, KLHL8, KMT2E, KPNA6, KRT76, KRTAP10-5, KRTAP19-8, KRTAP5-11, LAMP3, LANCL2, LARP4, LBR, LDHB, LEPROT, LHFPL5, LITAFD, LMBRD1, LOC112267897, LOC127898563, LOXL4, LPCAT1, LPL, LRFN5, LRIF1, LRRC1, LRRC17, LRRC37A, LRRC4C, LRRC53, LRRC69, LRRIQ3, LRRN3, LUZP2, LUZP4, LYSMD3, LYST, MAD1L1, MAGEB16, MAGEC2, MAN1C1, MAP2K3, MAP2K4, MAP3K1, MAP3K6, MAP3K7, MAP3K8, MAPK10, MATCAP2, MAVS, MB21D2, MBD2, MCEE, MCRS1, MEAK7, MED13L, MEGF10, MEI4, MEOX1, MEP1A, MERTK, MGAT5, MGMT, MIER3, MINAR2, MIXL1, MME, MRPL33, MT1E, MUC13, MUC19, MYH1, MYL1, MYMX, MYOD1, MZT2B, NBPF9, NCOR2, NDFIP1, NDUFC1, NECAB3, NEK6, NFXL1, NGLY1, NHS, NIPAL3, NIPSNAP3A, NLGN4Y, NNT, NOBOX, NOP10, NOVA1, NPAP1, NPHS2, NPIPA7, NPIPB2, NPIPB5, NR5A2, NUAK1, NUDCD2, NUTM2D, NXNL1, OLAH, OLFM3, OPN3, OR13C4, OR2AT4, OR2B8, OR3A1, OR4C45, OR5B2, OSR2, PABPC5, PANX1, PAPPA, PCCA, PCDH11Y, PCDH17, PCMTD1, PDE10A, PDE4A, PDP1, PDS5B, PDSS1, PGGT1B, PHF21B, PHKB, PHLDA1, PIP4K2A, PLEKHB1, PMAIP1, PMCH, POLD3, POLR1E, POLR1F, POM121C, POM121L12, POMC, POTEA, POTEM, PPCS, PPM1D, PPM1E, PPP1CB, PPP1R21, PPP3CA, PPP3CC, PRAMEF25, PRDM1, PRDM11, PRDM5, PRG4, PRPF38B, PRR20A, PRRC1, PTCH1, PTCHD1, PTPN20, PTPRN, PTTG1IP2, PXDNL, RAB7B, RAD51C, RAP1GAP, RARB, RASA4, RBMS1, RBMX, RCC1L, RCVRN, RDX, REM1, RFXAP, RGS2, RGS7, RGS7BP, RHO, RHOXF1, RNF125, RNF138, RNF213, RNF32, RNF34, RPL5, RPL7L1, RPN2, RPRM, RPS29, RPS3A, RPS9, RRP7A, RTN4, RWDD4, RXRA, SBDS, SCAF11, SCN7A, SCO1, SCPEP1, SDHAF4, SEC24D, SEL1L2, SEMA3C, SERGEF, SERINC3, SERTAD4, SERTM1, SFMBT2, SGO1, SIM1, SIRT2, SIX5, SKIC3, SLC10A1, SLC16A7, SLC18A2, SLC22A3, SLC24A2, SLC25A12, SLC25A13, SLC25A46, SLC28A1, SLC29A4, SLC35B4, SLC35F2, SLC39A10, SLC39A12, SLC39A8, SLC6A9, SLC7A11, SLC7A5, SLCO1C1, SLIT1, SLITRK1, SLITRK5, SMAD7, SMAP1, SMARCA1, SMC6, SMCO4, SMIM13, SMIM31, SMN2, SMURF1, SMYD2, SNCA, SOX3, SPAG9, SPANXA2, SPANXC, SPDYE11, SPDYE5, SPHK2, SPMIP5, SPRY2, SPTSSB, SRBD1, SRSF11, SS18, SSPN, SST, SSU72L4, ST3GAL1, ST6GALNAC2, ST6GALNAC5, STAT1, STATH, STIP1, STPG2, STRA8, STXBP1, SUGP1, SUSD1, SV2C, SYCP1, SYF2, SYPL1, SYT13, SYT4, TAF7, TAL2, TAMM41, TASOR, TBC1D3H, TBR1, TBX21, TCF7, TDRD15, TEAD4, TECRL, TENM1, TET1, THBS1, TIGAR, TIMELESS, TMC7, TMEM132B, TMEM150A, TMEM168, TMEM270, TMEM33, TMEM74, TMLHE, TMTC2, TOR1AIP1, TPD52, TPH1, TPP2, TRAM1L1, TRDN, TRHDE, TRIM32, TROAP, TRPM8, TRPS1, TSLIG3A, TSPAN8, TSPY10, TTC29, TUSC1, TVP23B, TWIST1, TXNDC16, UBAP2, UBE2R2, UFL1, UFM1, UGT8, UNC5D, UNC80, UNC93B1, UPF2, UQCRC2, USO1, USP46, UTP23, VAC14, VCX2, VIPR2, VSTM1, VWA8, WDPCP, WDR1, WDR4, WDR72, WEE1, WIPI1, WNT8A, XPNPEP1, YWHAQ, ZBTB25, ZBTB33, ZBTB34, ZBTB7C, ZC3H11C, ZC3H11D, ZC3H4, ZDHHC21, ZFAND5, ZFC3H1, ZFP42, ZFPM2, ZFTA, ZFX, ZMAT3, ZNF132, ZNF267, ZNF277, ZNF440, ZNF519, ZNF527, ZNF528, ZNF618, ZNF626, ZNF713, ZNF716, ZNF729, ZNF730, ZNF735, ZNF765, ZNF90, ZP4, ZYG11A, ZZZ3

Column: mmc3.xlsx-Sheet1-NearestNonOverlapGene
Genes (58): ANTXRL, ANXA7, ARL13A, AURKA, AVEN, C5orf52, C5orf63, CACYBP, CDCA7L, CNTN5, COX7A2L, DNAH11, EDEM1, EMX2, ENPP2, EXPH5, FABP12, FABP4, FAM90A1, G2E3, GALNT11, GEMIN8, GPR22, GRIA1, GRM7, GYS2, HIP1, HTN1, KRTAP10-5, KRTAP19-8, LDHB, LEPROT, LRFN5, LRRC4C, MAD1L1, MERTK, MUC19, NGLY1, NPIPB5, OSR2, POTEA, PRDM5, RNF32, RTN4, SBDS, SFMBT2, SKIC3, SLC39A12, SS18, SUGP1, TAL2, TMC7, TMTC2, TRDN, TRPS1, UBAP2, UNC93B1, ZNF716
